Source: Rummagene, which extracts columns of genes from supplementary tables. Genes are given as human symbols even where the study used another organism, and not in the table's order.

Genes (1511): AAMP, AATF, ABCB7, ABCE1, ABCF1, ABT1, ACIN1, ACLY, ACO2, ACTB, ACTG1, ACTL6A, ACTR10, ACTR1A, ACTR2, ACTR3, ACTR6, ACTR8, ADAR, ADSL, AFG3L2, AHCTF1, AIFM1, AKIRIN2, ALDOA, ALG1, ALG13, ALG14, ALG2, ANAPC1, ANAPC10, ANAPC11, ANAPC2, ANAPC4, ANAPC5, ANKLE2, ANLN, AP2M1, AP2S1, AQR, ARCN1, ARF4, ARFRP1, ARGLU1, ARHGEF7, ARIH1, ARL2, ARMC7, ARPC4, ASCC3, ATL2, ATP1A1, ATP2A2, ATP6AP1, ATP6AP2, ATP6V0B, ATP6V0C, ATP6V0D1, ATP6V1A, ATP6V1B2, ATP6V1C1, ATP6V1D, ATP6V1E1, ATP6V1F, ATP6V1G1, ATP6V1H, ATR, ATRIP, ATXN10, AURKA, AURKB, BANF1, BANP, BARD1, BCAS2, BCCIP, BCL2L1, BCLAF1, BDP1, BIRC5, BIRC6, BMS1, BNIP1, BOP1, BORA, BPTF, BRD4, BRF1, BRF2, BRIX1, BTAF1, BTF3, BUB1, BUB1B, BUB3, BUD13, BUD31, BYSL, C18orf21, C19orf53, CAMLG, CAP1, CAPZB, CCAR1, CCDC12, CCDC137, CCDC59, CCDC86, CCNA2, CCNB1, CCND1, CCNH, CCNK, CCNL1, CCT2, CCT3, CCT4, CCT5, CCT6A, CCT7, CCT8, CDAN1, CDC123, CDC16, CDC20, CDC23, CDC26, CDC27, CDC37, CDC40, CDC42, CDC45, CDC5L, CDC6, CDC7, CDC73, CDCA5, CDCA8, CDIPT, CDK1, CDK12, CDK2, CDK4, CDK6, CDK7, CDK9, CDT1, CEBPZ, CENPA, CENPE, CENPH, CENPI, CENPK, CENPL, CENPM, CENPN, CENPT, CENPW, CEP192, CEPT1, CFL1, CHAF1A, CHAF1B, CHCHD1, CHCHD4, CHD4, CHD8, CHEK1, CHERP, CHMP2A, CHMP4B, CHMP5, CHMP6, CHMP7, CHORDC1, CIAO1, CIAPIN1, CINP, CKAP5, CLNS1A, CLP1, CLSPN, CLTC, CMPK1, CNOT1, CNOT3, COG1, COG2, COG3, COG8, COPA, COPB1, COPB2, COPE, COPS2, COPS3, COPS4, COPS5, COPS6, COPS8, COPZ1, COQ4, COX17, COX6A1, COX7B, COX7C, CPAMD8, CPSF1, CPSF2, CPSF3, CPSF4, CPSF6, CRCP, CRKL, CRLS1, CRNKL1, CSDE1, CSE1L, CSNK1A1, CSNK2B, CSTF1, CSTF3, CTCF, CTDP1, CTNNBL1, CTR9, CTU2, CUL1, CUL2, CUL3, CWC22, CWF19L2, CYCS, DAD1, DAP3, DBF4, DBR1, DCLRE1B, DCTN2, DCTN3, DCTN4, DCTN5, DCTN6, DDB1, DDOST, DDX10, DDX11, DDX18, DDX20, DDX21, DDX23, DDX24, DDX27, DDX3X, DDX41, DDX42, DDX46, DDX49, DDX5, DDX51, DDX52, DDX54, DDX55, DDX56, DDX59, DDX6, DENR, DGCR8, DHDDS, DHPS, DHX15, DHX16, DHX33, DHX36, DHX37, DHX38, DHX8, DHX9, DIMT1, DIS3, DKC1, DMAP1, DNAJA3, DNAJB6, DNAJC11, DNAJC17, DNAJC8, DNAJC9, DNLZ, DNM1L, DNM2, DNMT1, DNTTIP2, DONSON, DPAGT1, DPF2, DPH3, DPM1, DPY30, DR1, DROSHA, DSN1, DTL, DTYMK, DUT, DYNC1H1, DYNC1I2, DYNLL1, DYNLRB1, EAPP, EBNA1BP2, ECD, ECT2, EEF1B2, EEF2, EFR3A, EFTUD2, EGFR, EIF1, EIF1AD, EIF1AX, EIF2B1, EIF2B2, EIF2B3, EIF2B4, EIF2B5, EIF2S1, EIF2S2, EIF2S3, EIF3A, EIF3B, EIF3D, EIF3E, EIF3F, EIF3G, EIF3H, EIF3I, EIF3J, EIF3M, EIF4A3, EIF4B, EIF4E, EIF4G1, EIF4G2, EIF5, EIF5A, EIF5B, EIF6, ELAC2, ELL, ELP2, ELP3, ELP4, ENO1, ENY2, EP400, ERBB2, ERCC2, ERCC3, ERH, ESF1, ESPL1, ETF1, EWSR1, EXOC1, EXOC3, EXOSC1, EXOSC10, EXOSC2, EXOSC3, EXOSC4, EXOSC5, EXOSC6, EXOSC7, EXOSC8, EXOSC9, FAM32A, FARS2, FARSA, FARSB, FAU, FBL, FBXO5, FBXW11, FCF1, FDPS, FDXR, FEN1, FIP1L1, FNBP4, FNTA, FOSL1, FOXD4, FSAF1, FTSJ3, FXN, GABPA, GAK, GAPDH, GAR1, GBF1, GEMIN2, GEMIN4, GEMIN5, GEMIN6, GEMIN7, GEMIN8, GFER, GFPT1, GGPS1, GINS1, GINS2, GINS3, GINS4, GLE1, GMPPB, GMPS, GNB1L, GNL2, GNL3, GNL3L, GOSR2, GPATCH1, GPI, GPKOW, GPN1, GPN2, GPN3, GPR61, GPS1, GPX4, GRB2, GRPEL1, GRWD1, GSPT1, GTF2A1, GTF2A2, GTF2B, GTF2E1, GTF2E2, GTF2F1, GTF2F2, GTF2H1, GTF2H3, GTF2H4, GTF3A, GTF3C1, GTF3C2, GTF3C3, GTF3C4, GTF3C5, GTPBP4, GUK1, HAUS1, HAUS2, HAUS4, HAUS5, HAUS6, HAUS7, HAUS8, HCFC1, HDAC3, HEATR1, HEXIM1, HGS, HINFP, HIRA, HJURP, HMGA1, HMGCR, HMGCS1, HNRNPC, HNRNPH1, HNRNPK, HNRNPL, HNRNPM, HNRNPU, HSCB, HSD17B10, HSF1, HSP90B1, HSPA5, HSPA8, HSPA9, HSPD1, HUS1, HUWE1, HYOU1, IARS2, IGBP1, IK, ILF2, ILF3, IMMT, IMP3, IMP4, INCENP, ING3, INO80, INO80B, INTS1, INTS10, INTS12, INTS2, INTS3, INTS5, INTS6, INTS7, INTS8, INTS9, IPO11, IPO13, IPO7, IPO9, ISCA2, ISCU, ISG20L2, ISY1, ITGB1, KANSL2, KANSL3, KAT5, KAT8, KATNB1, KCMF1, KDM2A, KIF11, KIF14, KIF18A, KIF20A, KIF22, KIF23, KIF4A, KLC2, KLF5, KNTC1, KPNB1, KRR1, LAMTOR2, LAMTOR3, LARS2, LAS1L, LETM1, LIN52, LIN9, LLPH, LONP1, LRPPRC, LRR1, LSG1, LSM10, LSM11, LSM12, LSM2, LSM3, LSM4, LSM5, LSM6, LSM7, LTV1, LUC7L3, LYRM4, MAD2L1, MAD2L1BP, MAD2L2, MAGOH, MAK16, MARK2, MARS2, MASTL, MAT2A, MAU2, MAX, MCL1, MCM10, MCM2, MCM3, MCM3AP, MCM4, MCM5, MCM6, MCM7, MCMBP, MCRS1, MDN1, MED1, MED10, MED11, MED12, MED14, MED17, MED18, MED19, MED20, MED21, MED22, MED24, MED26, MED27, MED28, MED29, MED30, MED31, MED4, MED6, MED7, MED8, MED9, MEPCE, METAP1, METAP2, METTL1, METTL14, METTL16, METTL17, METTL3, MFAP1, MFN2, MIS12, MIS18A, MIS18BP1, MLST8, MMS19, MNAT1, MOB4, MOCS3, MPHOSPH10, MRPL10, MRPL15, MRPL16, MRPL17, MRPL18, MRPL19, MRPL20, MRPL21, MRPL24, MRPL27, MRPL32, MRPL33, MRPL34, MRPL35, MRPL36, MRPL38, MRPL39, MRPL4, MRPL41, MRPL43, MRPL45, MRPL49, MRPL55, MRPS10, MRPS11, MRPS12, MRPS14, MRPS16, MRPS18A, MRPS18B, MRPS21, MRPS22, MRPS23, MRPS25, MRPS26, MRPS27, MRPS34, MRPS35, MRPS5, MRPS6, MRPS7, MRTO4, MSTO1, MT1E, MTBP, MTOR, MTPAP, MVK, MYBBP1A, MYBL2, MYC, MYH9, MZT1, NAA10, NAA15, NAA20, NAA25, NAA50, NACA, NAE1, NAPA, NAPG, NASP, NAT10, NBAS, NCAPD2, NCAPD3, NCAPG, NCAPG2, NCAPH2, NCBP1, NCBP2, NCKAP1, NDC80, NDOR1, NDUFA13, NDUFAB1, NDUFB10, NDUFB3, NDUFB4, NDUFB9, NDUFC2, NDUFS2, NDUFS5, NEDD1, NEDD8, NFS1, NFYB, NFYC, NGDN, NHLRC2, NHP2, NIP7, NKAP, NLE1, NMD3, NMT1, NOB1, NOC2L, NOC3L, NOC4L, NOL10, NOL11, NOL12, NOL6, NOL7, NOL8, NOL9, NOM1, NOP10, NOP14, NOP16, NOP2, NOP56, NOP58, NPAT, NPLOC4, NR2C2AP, NRBP1, NRF1, NSA2, NSF, NSL1, NSMCE1, NSMCE2, NSMCE4A, NUBP1, NUBP2, NUCLEOLIN, NUDC, NUDCD3, NUDT21, NUF2, NUFIP1, NUMA1, NUP107, NUP133, NUP153, NUP155, NUP160, NUP205, NUP214, NUP35, NUP43, NUP50, NUP54, NUP62, NUP85, NUP88, NUP93, NUP98, NUS1, NUTF2, NVL, NXF1, OGDH, OGT, OIP5, OPA1, ORC1, ORC3, ORC4, ORC5, ORC6, OSGEP, OSTC, OXA1L, PA2G4, PABPC1, PAF1, PAFAH1B1, PAK1IP1, PARS2, PC, PCBP1, PCBP2, PCF11, PCID2, PCNA, PCYT1A, PDAP1, PDCD11, PDCD2, PDCD5, PDCD7, PDE4DIP, PDPK1, PDRG1, PELO, PELP1, PES1, PFDN1, PFDN2, PFDN4, PFDN5, PFDN6, PFN1, PGD, PGGT1B, PGK1, PGS1, PHAX, PHB2, PHF5A, PI4KA, PIK3C3, PIK3CA, PIK3R4, PIP5K1A, PISD, PKMYT1, PKN2, PLK1, PLK4, PLRG1, PMF1, PMPCA, PMPCB, PNKP, PNN, PNO1, PNPT1, POLA1, POLA2, POLD1, POLD2, POLD3, POLE, POLE2, POLR1A, POLR1C, POLR1D, POLR1E, POLR2B, POLR2C, POLR2D, POLR2E, POLR2F, POLR2G, POLR2H, POLR2I, POLR2L, POLR3A, POLR3B, POLR3C, POLR3D, POLR3E, POLR3F, POLR3H, POLR3K, POLRMT, POMP, POP1, POP4, POP5, POP7, PPA1, PPAT, PPIE, PPIL1, PPIL2, PPP1CA, PPP1CB, PPP1R10, PPP1R11, PPP1R12A, PPP1R14B, PPP1R15B, PPP1R2, PPP1R7, PPP1R8, PPP2CA, PPP2R1A, PPP2R3C, PPP4C, PPP6C, PPRC1, PPWD1, PRC1, PREB, PRELID1, PRIM1, PRKRA, PRMT1, PRMT5, PRPF18, PRPF19, PRPF3, PRPF31, PRPF38A, PRPF38B, PRPF39, PRPF4, PRPF40A, PRPF6, PRPF8, PSMA1, PSMA2, PSMA3, PSMA4, PSMA5, PSMB1, PSMB2, PSMB3, PSMB4, PSMB5, PSMB6, PSMB7, PSMC1, PSMC2, PSMC3, PSMC4, PSMC5, PSMC6, PSMD1, PSMD11, PSMD12, PSMD13, PSMD14, PSMD2, PSMD3, PSMD4, PSMD6, PSMD7, PSMD8, PSMG1, PSMG2, PSMG3, PTCD3, PTPMT1, PTPN11, PTPN23, PUF60, PWP1, PWP2, PYROXD1, QRSL1, RAB6A, RAB7A, RABGGTA, RABGGTB, RAC1, RACGAP1, RAD1, RAD17, RAD21, RAD51, RAD51C, RAD51D, RAD9A, RAE1, RAN, RANBP2, RANGAP1, RARS2, RBBP4, RBBP5, RBBP6, RBBP8, RBM14, RBM17, RBM19, RBM22, RBM25, RBM28, RBM39, RBM42, RBMX, RBMX2, RBMXL1, RBX1, RCC1, RCL1, RELA, REV3L, RFC1, RFC2, RFC3, RFC4, RFC5, RFT1, RGP1, RHEB, RHOQ, RINT1, RIOK1, RIOK2, RMI1, RNF113A, RNF168, RNF20, RNF4, RNF8, RNGTT, RNMT, RNPC3, RNPS1, ROMO1, RPA1, RPA2, RPA3, RPAIN, RPAP1, RPAP2, RPAP3, RPE, RPF1, RPF2, RPL10, RPL10A, RPL11, RPL12, RPL13, RPL14, RPL18, RPL18A, RPL19, RPL22, RPL23, RPL24, RPL27, RPL27A, RPL28, RPL3, RPL30, RPL31, RPL32, RPL35, RPL36, RPL36AL, RPL37, RPL37A, RPL38, RPL4, RPL5, RPL7, RPL7A, RPL8, RPLP0, RPLP1, RPLP2, RPN1, RPN2, RPP14, RPP38, RPP40, RPRD1B, RPS11, RPS12, RPS13, RPS14, RPS15, RPS15A, RPS16, RPS18, RPS19, RPS19BP1, RPS20, RPS21, RPS23, RPS24, RPS25, RPS27A, RPS29, RPS3, RPS4X, RPS5, RPS6, RPS7, RPS8, RPS9, RPTOR, RRAGA, RRAGC, RRM1, RRM2, RRP1, RRP12, RRP15, RRP7A, RRP9, RRS1, RSL1D1, RTF1, RTTN, RUVBL1, RUVBL2, SACM1L, SAE1, SAMM50, SAP18, SAP30BP, SARS2, SART1, SART3, SASS6, SBNO1, SCAP, SCD, SCFD1, SCYL1, SDAD1, SDHC, SEC13, SEC61A1, SEC61G, SEC63, SEH1L, SENP6, SERBP1, SETD1A, SETD2, SETDB1, SF1, SF3A1, SF3A2, SF3A3, SF3B1, SF3B2, SF3B3, SF3B4, SF3B5, SFPQ, SFSWAP, SHQ1, SIN3A, SKA1, SKA2, SKA3, SKP1, SKP2, SLBP, SLC25A3, SLC35B1, SLC35B2, SLC39A7, SLC7A6OS, SLC9B1, SLU7, SMARCA5, SMARCB1, SMARCE1, SMC1A, SMC2, SMC3, SMC4, SMC5, SMC6, SMG5, SMG6, SMG7, SMNDC1, SMU1, SNAP23, SNAPC1, SNAPC2, SNAPC4, SNAPC5, SNF8, SNIP1, SNRNP200, SNRNP25, SNRNP27, SNRNP35, SNRNP40, SNRNP48, SNRNP70, SNRPA, SNRPA1, SNRPB, SNRPB2, SNRPC, SNRPD1, SNRPD2, SNRPF, SNUPN, SNW1, SOD1, SOD2, SON, SPAG5, SPC25, SPCS2, SPCS3, SPRYD4, SPTLC1, SRBD1, SRCAP, SRFBP1, SRP14, SRP19, SRP54, SRP68, SRP72, SRP9, SRPRB, SRRM1, SRRT, SRSF1, SRSF10, SRSF11, SRSF2, SRSF3, SRSF6, SRSF7, SS18L2, SSB, SSR2, SSRP1, SSU72, STAMBP, STARD7, STIL, STRAP, STX18, STX4, STX5, STXBP3, SUDS3, SUGP1, SUGT1, SUPT16H, SUPT5H, SUPT6H, SUPV3L1, SURF6, SYF2, SYMPK, SYS1, SYVN1, TACC3, TADA2A, TAF1, TAF10, TAF12, TAF1A, TAF1B, TAF1C, TAF1D, TAF2, TAF5, TAF6, TAF7, TAF8, TAMM41, TARDBP, TARS2, TBCA, TBCB, TBCC, TBCD, TBCE, TBL1XR1, TBL3, TBP, TCERG1, TCOF1, TCP1, TELO2, TEX10, TFAM, TFB2M, TFDP1, TFIP11, TFRC, TGS1, THAP1, THG1L, THOC1, THOC2, THOC5, THOC7, TIMELESS, TIMM10, TIMM13, TIMM22, TIMM23, TIMM44, TIMM9, TINF2, TIPARP, TIPIN, TIPRL, TLCD1, TLK2, TMED10, TMED2, TNPO1, TNPO3, TOE1, TOMM20, TOMM22, TOMM40, TONSL, TOP1, TOP2A, TOP3A, TOPBP1, TP53RK, TP63, TPI1, TPR, TPRKB, TPT1, TPX2, TRAF2, TRAIP, TRAPPC1, TRAPPC3, TRAPPC4, TRAPPC5, TRAPPC8, TRIAP1, TRIM37, TRMT112, TRMT5, TRNT1, TRPM7, TRRAP, TSEN2, TSEN34, TSEN54, TSG101, TSLIG1, TSR1, TSR2, TTC1, TTC27, TTF1, TTF2, TTI1, TTI2, TTK, TUBA1B, TUBB, TUBB4B, TUBE1, TUBG1, TUBGCP2, TUBGCP3, TUBGCP4, TUBGCP5, TUBGCP6, TUT1, TXN, TXNL4A, TXNL4B, TXNRD1, TYMS, U2AF2, U2SURP, UBA1, UBA2, UBA3, UBA5, UBA52, UBA6, UBAP1, UBE2C, UBE2D3, UBE2H, UBE2I, UBE2L3, UBE2M, UBE2N, UBL5, UBQLN4, UBR4, UBR5, UBTF, UFL1, UFM1, UPF1, UPF2, UQCRB, UQCRC2, UQCRFS1, UQCRQ, URB1, URB2, URM1, USE1, USP10, USP37, USP39, USP5, USP7, USP8, USP9X, USPL1, UTP15, UTP18, UTP20, UTP23, UTP3, UTP6, UXT, VARS2, VBP1, VCP, VDAC1, VEZT, VHL, VMA12, VMA22, VPS13D, VPS18, VPS25, VPS28, VPS33A, VPS35, VPS37A, VPS41, VPS52, VPS53, VPS54, VPS72, VRK1, WAC, WARS2, WBP11, WDHD1, WDR1, WDR12, WDR18, WDR24, WDR25, WDR26, WDR3, WDR33, WDR43, WDR46, WDR5, WDR55, WDR7, WDR73, WDR74, WDR75, WDR77, WDR82, WDR83, WEE1, WNK1, WTAP, XAB2, XPO1, XPO5, XPOT, XRCC3, XRCC5, XRCC6, XRN1, XRN2, YARS2, YBX1, YEATS2, YEATS4, YKT6, YPEL5, YRDC, YTHDC1, YY1, ZBTB11, ZBTB17, ZBTB35, ZC3H13, ZC3H18, ZC3H8, ZCCHC9, ZCRB1, ZFC3H1, ZMAT2, ZMAT5, ZNF143, ZNF207, ZNF335, ZNF407, ZNF574, ZNF830, ZNHIT2, ZNHIT3, ZNHIT6, ZRSR2, ZWINT
Column: 12885_2025_14181_MOESM1_ESM.xlsx-Sheet1-Gene_name

Paper: PMC12016166
